Gene lists read by software from the paper's tables and supplementary files (Rummagene). Names were converted to human gene symbols, whatever the organism studied; row order is not kept.

Genes (12): ABTB3, CD96, CERK, CHRNA4, DOK5, EBAG9, MKI67, RBL1, SPOCK3, TAFA5, UNC13B, YWHAZ
Column: 41598_2017_Article_439.nxml--Nearest_Candidate_Genes
Caption: Genome-wide association (GWAS) analysis revealed a large region spanning **1**  Summary of loci segregating with DFTD regression identified by GWAS. Key candidate genes for DFTD regression are in boldMKI67RBL1CHRNA4DOK5NBAS, DDX1YWHAZEBAG9UNC13BSEPT2CD96STK11IP, INHA, OBSL1PAX3, EPHA4PAX3 (pseudogene)RASAL2, BRINP2NGFR, PHBCERKFAM19A5BTBD11MAPK10, ARHGAP24SPOCK3TLL1

Paper: PMC5428454
